Paper: PMC9004109
Gene lists read by software from the paper's tables and supplementary files (Rummagene). Names were converted to human gene symbols, whatever the organism studied; row order is not kept.

Column: 13046_2022_2333_MOESM6_ESM.xlsx-Foglio1-Table_S5_Genes_differentially_expressed_between_GBM_tissues_TEX_and_their_I-_and_D-GSCs_cells
Caption: resembled the functional characteristics of the tissue of origin (Fig. 3A-B and Supplemental Table S**5**)  Additional file 6
Genes (13): HAPLN1, MSTN, BMPR1B, GRB14, PLPPR4, SNCAIP, FERMT1, EPHB1, CMKLR2, DLX5, IFIT1, DAAM1, ITGB4

Column: 13046_2022_2333_MOESM6_ESM.xlsx-Foglio1-Unnamed_1
Caption: resembled the functional characteristics of the tissue of origin (Fig. 3A-B and Supplemental Table S**5**)  Additional file 6
Genes (38): GALC, DPP4, IGF2BP2, IGF2BP3, PGK1, AURKA, SPRY1, CDK1, MZT1, DUSP6, NAB1, EPHA2, FGFR1, SPRY4, GAS1, DUSP4, LGALSL, BEX3, CDK6, TUBB4B, HIF1A, ITGB2, CLIC1, LAMC1, JAG1, SPRY2, DRAXIN, CCNB1, FREM2, YES1, EMP1, PTPRG, NEK2, FBXW2, LGR4, PTTG1, CDKN3, FEN1

Column: 13046_2022_2333_MOESM6_ESM.xlsx-Foglio1-Unnamed_2
Caption: resembled the functional characteristics of the tissue of origin (Fig. 3A-B and Supplemental Table S**5**)  Additional file 6
Genes (40): HLA-DOA, ENPP2, NCAM2, CSF2RA, CIITA, AQP1, HLA-DQA2, CCN1, ABCG2, ITGA1, LPAR5, CADM3, HLA-DPB1, AQP4, HLA-DRA, FN1, CD74, HLA-DMA, RGS1, CAPN3, S1PR1, HLA-DRB1, CNTN1, GABRB1, SPN, FBLN5, HLA-DPA1, SLPI, SERPINA3, CHI3L2, TAGLN, REPS2, HLA-DMB, LIFR, NDRG2, HLA-DRB5, MAPK10, CSF1R, MBP, LAPTM5

Column: 13046_2022_2333_MOESM7_ESM.xlsx-Foglio1-Table_S6_Genes_differentially_expressed_between_I-_and_D-GSCs_cells
Caption: (CNTN1, MID1, CADM3, NCAM, L1CAM) and angiogenesis (VCAM, EDNRB) (Fig. 3C-D and Supplemental Table S**6**)  Additional file 7
Genes (38): CXCL10, CNTN1, L1CAM, CADM3, KCNN3, ERBB4, BMPR1B, CTNND2, MMP15, VCAM1, DCLK1, AQP9, HLA-DRA, OLIG3, DOK5, NCAM2, SFRP4, ADCY2, LHX8, PCP4, ITGB4, GFAP, LIMCH1, S1PR1, HGF, CAPN3, PRELP, SEMA3E, CD74, DACH1, FERMT1, DNER, CIMAP3, EPHB1, ANOS1, WWC1, DLX5, MSTN

Column: 13046_2022_2333_MOESM7_ESM.xlsx-Foglio1-Unnamed_1
Caption: (CNTN1, MID1, CADM3, NCAM, L1CAM) and angiogenesis (VCAM, EDNRB) (Fig. 3C-D and Supplemental Table S**6**)  Additional file 7
Genes (25): CDK6, EPHA2, JAG1, CCNB1, TEAD1, ROCK1, BMPR1A, TUBB4B, ATM, HOMER1, EPHB2, KIF14, RHOJ, BEX3, JUN, GPR155, MZT1, DUSP6, LGR4, NUF2, CDK1, CCNA2, NOS2, GALC, SPRY1

Column: 13046_2022_2333_MOESM3_ESM.xlsx-Foglio1-Unnamed_5; 13046_2022_2333_MOESM3_ESM.xlsx-Foglio1-Unnamed_6; 13046_2022_2333_MOESM3_ESM.xlsx-Foglio1-Unnamed_7
Caption: subtype-specific aberrations typically associated to GBM were similarly identified between the two culture conditions [**2**]  Additional file 3
Genes (12): EGFR, ERBB2, ATRX, PIK3R1, PIK3CA, RB1, MET, EPHA2, NF1, TP53, PTEN, TERT

Column: 13046_2022_2333_MOESM4_ESM.xlsx-Foglio1-Unnamed_1
Caption: Yet, mutation-calling analysis revealed that samples from TCGA-CL subtype harboured mutations in EGFR and TP5**3**  Additional file 4
Genes (9): RB1, TP53, NF1, PTEN, PIK3R1, MET, EGFR, PIK3CA, EPHA2
